Gene lists read by software from the paper's tables and supplementary files (Rummagene). Names were converted to human gene symbols, whatever the organism studied; row order is not kept.

Genes (553): ABCF2, ACAT1, ACLY, ACP1, ACTN1, ADAR, AHCY, AIMP1, AIMP2, ALDH18A1, AMOT, ANKHD1, ANP32A, ANP32E, ANXA2, AP1B1, AP1M1, AP3D1, APRT, ARCN1, ARG1, ARPC1A, ARPC4, ATAD3A, ATP10D, ATP2A2, ATP5F1A, ATP5F1B, ATP5MK, ATP5PO, ATXN2L, AZGP1, BAZ1B, BCLAF1, BMS1, BOP1, BRD2, C1orf35, C8orf33, CAD, CANX, CAPRIN1, CARM1, CASP14, CBS, CCT2, CCT6A, CCT8, CDK1, CDK6, CFAP57, CHCHD3, CHD3, CHTOP, CKB, CLTC, CNOT1, COPA, COPB1, COPB2, COTL1, CPNE3, CSDE1, CSF2RB, CSK, CSNK2B, CSRP2, CTBP2, CTPS1, CUL4B, CYFIP1, DBN1, DCAF13, DCD, DDX17, DDX18, DDX20, DDX21, DDX27, DDX3X, DDX46, DDX54, DEK, DHX16, DHX30, DHX9, DIRAS2, DKC1, DNAJC2, DNMT1, DNTTIP2, DRG1, DSC1, DSG1, DSP, EBNA1BP2, ECI1, EEF1B2, EEF1D, EEF1G, EEF2, EIF1AY, EIF2A, EIF2S1, EIF2S2, EIF2S3, EIF3B, EIF3C, EIF3D, EIF3G, EIF3I, EIF3L, EIF4A3, EIF4G1, EIF4G2, EIF5A, EIF6, ELAVL1, EMD, EPB41L3, EPRS1, ERLIN2, ESD, ETFA, ETFB, EWSR1, EXOSC10, F2, FABP5, FAF2, FASN, FAU, FBL, FEN1, FHL1, FLG, FLG2, FUBP3, G3BP1, GAPDH, GAPDHS, GCN1, GEMIN5, GFAP, GIGYF2, GLDC, GNAI3, GNB2, GNL3, GPC1, GTF2I, GTPBP4, H1-0, H1-10, H1-2, H2AC12, H2AX, H2AZ1, H2BC11, H3C1, H3C15, H4C1, HACD3, HADHB, HBA2, HEATR1, HIBADH, HK2, HMGA1, HNRNPA0, HNRNPA1, HNRNPA3, HNRNPC, HNRNPD, HNRNPF, HNRNPH1, HNRNPH3, HNRNPL, HNRNPM, HNRNPU, HPRT1, HRNR, HSD17B10, HSP90AA1, HSPA5, HSPBP1, IARS1, IDH2, IGF2BP1, IGF2BP2, IGF2BP3, IL17D, ILF2, IMMT, IMPDH2, IPO8, IRS4, JUP, KARS1, KHDRBS1, KIF2A, KIF5C, KPLCE, KPNA3, KPRP, KRI1, KRT1, KRT10, KRT14, KRT16, KRT17, KRT2, KRT5, KRT6B, KRT6C, KRT74, KRT78, KRT80, KRT83, KRT9, LARP1, LARP4, LARP7, LDHB, LMNA, LMNB1, LOC102724159, LONRF2, LRPPRC, LRRC47, LRRC59, LUC7L3, LYZ, MACROH2A1, MAGOHB, MAT2A, MATR3, MCM6, MCM7, MKI67, MMAB, MRPS23, MRTO4, MSH6, MT-CO2, MTA2, MTDH, MTHFD1, MYBBP1A, MYH10, MYH9, MYL12A, MYL6, MYO6, NAA50, NAP1L1, NAT10, NCAPD2, NCAPG, NCBP2, NDUFA10, NGDN, NIFK, NKRF, NOC4L, NOL11, NOL7, NOL9, NOP14, NOP2, NOP58, NPM1, NPM3, NSDHL, NSUN2, NUCLEOLIN, NUDT21, NUFIP2, NUMA1, NUP133, NUP153, NUP155, NUP160, NUP205, NUP98, OCRL, PABPC1, PARK7, PARP1, PC, PCBP1, PDCD11, PDCD6IP, PDHA1, PDIA3, PES1, PFKM, PFN1, PFN2, PGAM5, PGK1, PHB1, PHB2, PHGDH, PIP, PKM, PKP1, PLAA, PLS1, PMVK, PNO1, POLDIP3, PPP2R1A, PPP6R3, PRDX1, PRKDC, PRMT1, PRMT5, PRPF19, PRPF6, PRPF8, PRPS1, PRRC2C, PRSS1, PSIP1, PSMA5, PSMC2, PTBP1, PTGES3, PUF60, PUS1, QARS1, RAB1B, RACK1, RALY, RAN, RANBP2, RAP1B, RBBP4, RBM10, RBM14, RBM15, RBM25, RBM28, RBM34, RBMX, RCC1, RDH11, RNF2, RNH1, RNPS1, RPA1, RPF2, RPL10, RPL10A, RPL11, RPL12, RPL13, RPL13A, RPL15, RPL17, RPL18, RPL18A, RPL21, RPL22, RPL22L1, RPL23A, RPL24, RPL26L1, RPL27, RPL27A, RPL28, RPL29, RPL3, RPL30, RPL31, RPL32, RPL34, RPL35, RPL35A, RPL36, RPL36A, RPL37, RPL37A, RPL38, RPL4, RPL5, RPL6, RPL7, RPL7A, RPL8, RPL9, RPLP2, RPS10, RPS11, RPS13, RPS14, RPS15A, RPS16, RPS17, RPS18, RPS19, RPS2, RPS20, RPS21, RPS23, RPS24, RPS25, RPS26, RPS27, RPS27A, RPS28, RPS3, RPS3A, RPS4X, RPS5, RPS6, RPS7, RPS8, RPS9, RPSA, RRAS2, RRP1B, RRP9, RSL1D1, RTCB, RTTN, RUVBL1, RUVBL2, S100A7, S100A8, SAMHD1, SART3, SBDS, SBSN, SEC11A, SEC22B, SEC61A1, SEMG1, SERPINB12, SF3B1, SF3B2, SFPQ, SFXN1, SLC16A1, SLC25A1, SLC25A11, SLC25A3, SLC25A5, SLC25A6, SLC39A1, SLC3A2, SLC4A5, SMC1A, SMN1, SMU1, SNRNP200, SNRPD1, SNRPD3, SNRPN, SNW1, SNX27, SPRR2E, SPTAN1, SPTBN1, SRM, SRP19, SRP54, SRP72, SRPK1, SRPRB, SRRM2, SRRT, SRSF5, SRSF7, SRSF9, SSRP1, STAU1, STOML2, STT3A, STUB1, SUMO1, SUMO2, SUPT16H, TAF15, TAGLN2, TARDBP, TARS2, TBC1D10B, TBCB, TCP1, TFAM, THOC3, THRAP3, TIMM44, TKT, TMEM33, TMPO, TNPO1, TOP1, TOP2A, TOP2B, TP53, TPR, TRA2A, TRIM25, TRIM28, TRMT10C, TSLIG3B, TSN, TSPO, TTLL12, TUBA8, TUBB, TUBB4B, TUFM, TXNDC17, U2AF1, U2AF2, U2SURP, UBA2, UBE2M, UBTF, UPF1, UQCRC2, UROD, USP10, USP17L23, VARS1, VCP, VIM, VPS35, WDR1, WDR3, WDR36, WDR74, XPO1, XPO5, XPOT, XRCC5, YBX1, YLPM1, YTHDC1, YTHDF2, YWHAE, YWHAQ, ZC3H14, ZFR, ZG16B, ZNF280C, ZNF326, ZNF598, ZRANB2
Column: 41467_2022_32957_MOESM4_ESM.xlsx-Supplementary_Data_1-Unnamed_3
Caption: spectrometry (MS) using ACE2 as a bait and identified 773 ACE2-ineracting proteins (Supplementary Data **1**)  Supplementary Data 1

Paper: PMC9440653
